Paper: PMC10349994 (part 4 of 7)
Source: Rummagene, which extracts columns of genes from supplementary tables. Genes are given as human symbols even where the study used another organism, and not in the table's order.

Column: media-1.xlsx-Differentially_IFN-responsive-Down_in_D21_and_T21
Caption: is shown in Figure 1A, with data for all genes across all conditions in **Figure 1 – source data 1**
Genes (1016): TPRG1L, GFM1, WDR11, DBNDD1, CDC42EP4, RAB40C, ZUP1, ABR, SLC37A3, MOB2, UBE2QL1, ATMIN, CFLAR, AMPD3, MED29, GRM4, TECPR2, PRMT6, ANKIB1, ZCCHC24, POLH, ADAP1, ATP23, LRP11, TLCD1, MEPCE, PLXNA1, TLNRD1, TCAIM, RING1, FZR1, CCM2, TMX1, RAP2A, CDC42BPB, CD180, ANKRD22, WNT5B, ZNF589, SAC3D1, FILIP1L, RNF40, MORC3, HECTD3, LEF1, ORAI3, BCAR1, C17orf67, SLC35E1, INAFM2, RARG, ZNF75D, CD33, VLDLR, MLEC, TSPYL5, MMUT, PYGO2, TRIAP1, SAMD1, RNF208, ESYT2, PCNA, MSANTD3, HMSD, DTX1, ITPKA, ABHD8, COQ2, KLHL36, ANKRD54, AFG3L2, RFC1, ABHD18, ME2, SLC3A2, SHB, PLEKHG7, TTN, DCC, MEF2B, TATDN2, ARAP2, ADAMTS6, NR2F6, DMXL1, KLF16, SS18, PERP, TMEM250, TCTN3, GID4, KDM2B, ENKD1, HNRNPCL2, MMP11, RNF44, AKAP1, SLC25A37, ZNF90, KIF18A, TRPM2, PWWP2B, RNF220, SPPL2A, ZNF598, ZMYND19, TMEM203, C1orf56, ESRRA, FLNB, SNU13, GPR150, TRIM44, CNNM2, RIPK1, TMEM120B, ZNF256, LRRC47, RBM25, AFG2B, ELL3, USP54, YTHDC2, CEP55, AHCYL2, DEPDC5, NDUFA9, ACTR3C, RTL10, SEPTIN11, GPRC5C, CASP2, UGT2B15, MANEAL, MUSTN1, FOXJ2, ZDHHC7, TFEB, CCDC71L, TRAIP, BDH2, MBNL2, FASTKD5, PELI1, BRF2, TOLLIP, AMFR, CDAN1, SYNPO2, PARN, TP73, CDK5R1, ZC4H2, WDR5, TTC9, VPS13B, CIPC, PGF, TWF1, LRRK2, CERS4, ZNF180, TMBIM1, TSPAN11, MARK4, ATP10A, LDLRAD3, SLBP, LASP1, CGN, ZNF768, ICAM4, KREMEN2, LUZP1, SH3TC1, CDC34, MIER1, ITPRIPL1, TBC1D17, GRM3, PDE3B, PPM1K, SLC25A38, FAM78A, PSAP, APELA, BMP8B, MADD, ADCY9, TMEM126B, SLC1A4, HERC5, TRIM35, AMPD2, EOMES, LCOR, TEX2, PACSIN2, PLXNB2, DNAH1, VEGFB, C1RL, KCNAB2, PUS1, HEMK1, MAP3K3, AHCYL1, UPP1, PHLDA3, MYO1C, THRA, TLE4, PKDCC, C16orf54, MRGBP, C12orf42, TESK1, FGD3, ZNHIT2, NEU1, CNPPD1, TGFBRAP1, BCL2L10, PXMP4, ATR, SALL2, SLC15A4, TSEN54, TBC1D13, LCP2, PRKCD, ZNF696, GTF2E2, BAZ2B, SUPT20H, KLHL22, HSPA1A, LOC728743, MYORG, EPB41L5, TSPAN3, FAM47E-STBD1, GJA4, MAP2K4, EPN2, DVL3, CCDC186, SAMD9, LFNG, ENY2, TRIM16, SPG11, PTPRE, CPNE8, TOB1, ARHGAP20, TNKS2, ZNF746, RPP25, STAP1, GRK6, MRM2, POU2F2, CCSER1, MX2, DCK, GSAP, FOXK2, STK38L, ZBTB7B, DST, SPI1, NAMPT, OR2T34, UBN1, SOAT1, PTTG1, BRF1, SLC9D1, DUSP7, PXN, STX16, TMEM9, RAB2B, BLK, MXD4, ALG11, SLC38A5, AARS1, ATXN1L, ARL5B, GBA1, EXTL2, SSPN, BIN1, ARHGAP45, PNPT1, CYREN, EIF2AK2, C1orf74, GRB2, RAB11FIP1, RTN4IP1, PIGC, HMGCL, SOX12, SH2D2A, EXOC3, SQSTM1, CCDC146, FGFRL1, FCMR, CBFA2T2, BRD3, PLG, IL2RA, MICOS10-NBL1, BUB1B-PAK6, EEF1AKMT4, TRIB3, NHLRC1, RGS16, SH2D5, S1PR1, MTCL2, LRRC56, CEP170B, CHPF, KLHDC8B, LRRC23, MYCBP2, AUTS2, ABRAXAS2, NIPSNAP3A, SH3PXD2A, SLC25A25, ARHGEF6, RBBP6, CCNQ, DNASE2, CTDSP2, SERINC2, PRXL2B, PITHD1, CD101, AMOT, PPP1R9B, RIOX1, CLN8, CNPY3, MARCHF9, UBALD1, LDB1, TEF, AFMID, SPOUT1, GJB2, ZNRF1, MRPS6, NSMAF, HPS3, MAP2K7, EGR2, MAN1C1, LRRIQ4, KIF2A, LACTB2, CTSB, AP3D1, CBL, IDI1, TOM1, CLMB, ABHD15, CD151, CDC73, INPP5K, IL10RA, PEX3, NRDC, ARHGAP26, NBL1, IL6, IL17RB, CARHSP1, BLTP1, C3orf52, B3GNT7, TBC1D3F, USP30, ATXN7L3B, JAM3, YEATS2, DENND6B, SECISBP2L, RPS19BP1, ZNF398, ZBTB46, RITA1, ZBTB4, IFIT1, FERRY3, SPTLC2, C16orf46, CYSLTR2, LRWD1, PTPN3, FAM171A2, RDH11, GNG10, SOS1, ZNF607, INSR, FAM117A, AP5Z1, TRIM39-RPP21, AKIP1, SLC25A40, SLC7A1, RBM38, SLC60A2, CPEB1, TTC28, ATP1A1, EGLN3, RAB4A, IQGAP1, DKK4, HOXB9, BMPR2, TMEM234, MMAA, TRMT11, SLC19A2, FAS, ANKRD13B, SERTAD2, NAGPA, SMIM26, NBN, C11orf24, CSTF3, TRIP6, POU2F1, AGAP2, RBM7, ERCC6, PLCD3, STAMBPL1, EMC2, MNT, MTHFD2, FJX1, PNMA1, CROT, PPP1R3B, CDH1, ADCY3, MYC, APMAP, CLIC6, TIAM1, CPNE6, CYB5R1, CX3CR1, TMEM37, CD1C, NDST1, SAR1B, C20orf96, ZNF175, RNF19A, ZNF641, ARMC8, OGFOD2, SGK1, BIRC7, RHOF, RGS10, MNS1, SNX18, MAST3, SPATA2L, FAM167A, PAPOLG, HPDL, UBTF, PSMA1, TGM5, MANEA, PPM1B, NR4A1, AXIN1, RAB11FIP4, LTBP3, KRTCAP3, ACSF3, VASH1, FMNL2, SCARF1, ENO2, GLB1, HDAC3, TNFRSF1B, PALM2AKAP2, IST1, KRI1, CCR2, TMEM201, SHPK, RGS14, WDR81, ZBTB32, FRYL, PPP1R12B, RP2, NUP58, ZNF319, CCNDBP1, TBC1D10A, SLC7A5, BRWD3, STEAP1, COMMD5, ST3GAL2, CLBA1, SLC39A1, ZSCAN30, UTP14C, PPM1F, VANGL1, UBL4A, PLCB3, BECN1, SPATC1L, TBC1D9B, TMED9, LSM14B, MACROD1, SLC29A4, TMEM186, CARD8, TUSC1, TLL2, BTBD6, TP53INP2, TRAM2, SLC12A8, CEP162, HESX1, PPT2, ACBD5, LOC102723996, MTFP1, TRIM38, UBE2F, GPRIN1, STK10, GRIN2A, ARFGEF2, PHF2, ARHGEF19, SACK1G, TRIM24, SERPINB10, RTN2, LMNB1, SLC35A1, ISG15, GCLC, EXPH5, PSMA4, DRG1, TACSTD2, MUS81, TNFRSF18, CSK, ASMTL, E2F2, JPT2, RPS6KC1, B4GALT6, TSHZ1, SYNJ2BP, UBR1, KIF21B, DNAJB2, CAMSAP1, EFNA5, CASTOR1, IKZF1, PIP5K1C, SLC32A1, EIF4G3, DDX60L, DGKE, SNTA1, PPP2R2A, JADE3, SYNM, SETDB2-PHF11, SRP19, DOK4, DOK1, WDR41, PABIR3, EXOSC6, SNX8, PFKFB3, NFAT5, FAM135A, KLF2, GNA11, ARRB1, PALD1, POMT1, EMC3, MACF1, NT5C1B-RDH14, ATP6AP1, FRY, COA7, SLC10A3, SLC15A3, TOB2, DHTKD1, ANKLE1, MRPS26, RPP21, HS6ST1, MED26, USP36, GRIN2D, HROB, FAM110B, MGAT1, MSRB2, PI4K2B, INO80B, UBIAD1, DCLRE1B, DVL1, CYB561D1, TRIM55, ODF2L, ZBTB9, SBF1, SDHAF1, SLC9A3, TTBK2, UBR4, PHF13, CNKSR3, E2F7, PHTF2, NSG1, ARRDC2, GNG7, CCZ1, SLC1A5, ICE1, TIPE1, DLGAP4, GUCY1A1, SLC9A7, TMEM185A, PDCD7, BMF, ITGB3, RNF187, VAV2, ZSWIM4, PFKL, ABTB1, CLCN7, UBR2, TFAP4, POGLUT3, EGR3, TNFRSF10D, FAM156A, CCDC125, DHRS13, ITPKC, ZNF232, DENND1B, SRC, CBLN3, SERPINB8, TPD52L2, EMP3, RASA3, PTGR1, MYO9B, CD22, SIN3A, SELENOS, RDH13, KHK, GTF3C5, RSRC2, ZFAT, NAPEPLD, SELENOM, ZNF599, SLC43A2, JAK1, TBC1D25, PPCDC, MINK1, ZC3H12C, ARID5B, ARHGAP6, RIN3, AGAP9, ZNF282, EXO1, CASTOR2, MGAT3, NIBAN2, SH3RF3, DNAJC15, ALKBH2, CCDC137, SLC25A19, PRR18, DUS2, TIGD3, EXOSC9, ABCB6, TMEM170A, POLR3H, ZNF134, MAGOHB, RBM12, PACSIN3, CRYL1, COQ10B, HNF1B, CABP1, STARD13, TNFSF14, NACC2, RAB3GAP1, VPS13C, ABCC11, ZFTRAF1, TTYH2, LDAF1, PDGFRL, HIF1A, POU3F1, PTTG1IP, PRKAB1, BUB1, MARS2, ARAP1, ORAI1, ASPH, CNNM3, TBC1D2, TMOD3, FAM53C, HHEX, SLTM, NCBP2AS2, EXD3, PHETA1, GRK3, PRR5L, TUFT1, SEH1L, PLCG1, S1PR2, PANK2, NT5C3A, ATG10, XIAP, SCLT1, YPEL3, NCOA7, TPRA1, TSPAN33, MED12L, SLC48A1, KBTBD11, UTRN, SARM1, BCL7A, CAMSAP3, CHKA, IPO13, YIPF2, RAB40B, PIP4K2B, BLVRB, SIRPA, NUDCD3, ALDH1B1, ZNF77, CASP6, TMEM248, HMOX2, POLR2D, PGAP6, CPAP, QSOX2, SLC12A4, SLC46A1, MXD1, PEX5, GJC1, MAPK8IP1, BAHD1, RARS1, NLRX1, PTGS1, TBC1D2B, SEPTIN3, ARHGEF7, RPP14, ZNF316, TIGD5, FER, STIMATE-MUSTN1, BRD3OS, CASKIN2, SMPD1, HTD2, PDE4B, FLYWCH1, CAMKK1, C1orf35, HPS6, HELZ, SH2B2, GFI1, TRAPPC11, DENND4A, DRG2, DND1, CUL4A, SNTB2, RETREG3, GGNBP2, ZFYVE9, PSTPIP1, TRIM65, MEF2D, RNPEPL1, EVA1B, BRPF1, CUL2, C19orf25, USP4, BCL9L, TET2, TYW5, USP15, PLA2G15, PDLIM2, ZGPAT, WNT7B, GTF2B, STK3, ITPK1, INTS13, CUTA, DUSP14, NSUN6, BCL7C, PGLYRP2, TMED3, RAB31, SETD1B, LRRC27, CHD9, HIP1, CDCA5, KLF11, RAB19, FUCA1, RHOV, WDR91, CEP19, TUBB4A, SMO, JOSD1, SLC30A3, VAT1, FAM111A, MGAT4B, VPS26B, C19orf44, PFKP, PINLYP, SOWAHD, SMCHD1, MBOAT1, COQ8A, RTL5, COLGALT1, SLC2A13, PODXL2, LRFN4, F12, MTURN, TMEM131, ITGB2, ZNF341, ZNF584, DEPDC1B, TRANK1, WDFY2, DTX4, FMNL1, YES1, MBTD1, CGREF1, SPTBN1, SECISBP2, MBP, PLK3, RINT1, HMOX1, PDGFA, LGALS8, SPACA6, HGS, PLD6, SYNGAP1, CCDC102A, USP9Y, NECTIN1, NRARP, ST3GAL5, NF1, RPS6KA1, FA2H, GID8, THEM6, ERF, COL5A2, C21orf91, FRMD4A, ZBED6, TMEM132A, RAB37, POLR1E, TXNRD1, EDEM1, CYTH3, CYBB, INTS15, DMXL2, MEX3B, KLHL21, GINS3, HMGB3, PPP1R11, GLOD4, LIN52, AP3M2, URGCP, DAPP1, ZNF485, SFT2D2, TWNK, RCAN1, CEBPD, PDP2, TUT7, KDM4D, BORCS6, ZNF581, RIC8A, ZNF707, CEP170, ADAM8, METRNL, OCSTAMP, CPA4, MYH3, WIPI2, PODXL, HNRNPCL3, SAMD10, ATG2B, PPM1D, ANKRD10, TBC1D14, FEM1C, MASTL, NHERF1, MED9, BORCS8-MEF2B, EFNB1, SPSB3, GALNT18, BCR, PEX11A, UQCC3, RPUSD1, SLC25A12, SNX29, ZNF219, OXCT1, CDC6, MAPK1, CASP9, AGPAT2, AFDN, RAPH1, NT5DC2, REPS1

Column: media-1.xlsx-Differentially_IFN-responsive-Up_in_D21_down_in_T21
Caption: is shown in Figure 1A, with data for all genes across all conditions in **Figure 1 – source data 1**
Genes (191): KBTBD7, RASGRP2, HDAC5, ACSM3, SFSWAP, MAPK8IP2, CDK14, IFIH1, UVRAG, RASA1, LYPD6B, HES1, CMTM3, EXOC2, EPOP, ZNF552, PRSS16, ASB7, MIER2, MS4A1, FLI1, GPR35, KLF12, TOE1, ST6GALNAC6, CTSS, CACNB2, ELL, HSD17B11, FNTB, EID2, YPEL2, CXCR4, CDC37L1, FRRS1, TRIM22, CKAP2, SMOX, MAP2K1, CABLES2, TNN, CPEB3, SLC2A14, SLC25A29, LCN10, TMEM231, ATP1B1, VCPIP1, CSF2RB, PARP11, CAMLG, SLC35C1, RAB3D, SOX9, GRAP, UBAP2, TEX9, TMEM243, ZNF93, FBXO31, SYNE2, RXRA, CREBL2, ALAD, IQGAP2, TYRO3, ACP2, CR1L, RHOB, DCLRE1A, NOP2, CPD, DCAF17, PNP, DHX58, ZC2HC1A, ZNF672, SCNN1G, TBC1D9, MTM1, CASP1, SLC35D4, RAPGEF2, PPP2R5A, KDM5B, ARNT, TAF5, PSME1, LCE1C, CEACAM1, EPHA4, MAPKAPK2, SKI, THNSL1, BRWD1, LRRC32, PAQR7, BEX4, MRAS, TARS2, TUBB2A, PWWP2A, LIX1L, MXD3, ALOX5AP, S1PR4, AKTIP, ZBTB12, USP17L2, NUCB2, CCDC138, PDXK, PIP5K1A, MPZL1, MBLAC2, TM7SF3, RYK, NOTCH4, PFN2, ZNF318, SIPA1L1, CCDC171, SEC11C, MAP3K20, CD2AP, ADNP, HLA-B, GDI2, CDC42EP3, RELA, PGLYRP3, MOSPD2, ABL1, PLAAT4, VRK3, SP2, USP25, PDIA6, SAP30L, PTPN4, SPAG6, XPO6, LINGO3, ORAI2, ARIH2, CYP2R1, CHST11, EME2, SDC3, ADGRE2, SLC43A3, ATXN2L, RABGAP1, AKT2, UBTD2, GBF1, RHOBTB2, SLAMF7, LYL1, MTAP, OXTR, NHLRC4, ZNF608, IL7, ARTN, ASCC1, ENTR1, WIPI1, BMAL2, SLC9A2, PSENEN, TRMT44, WDR44, WRAP73, GDI1, PTAFR, GPR18, ATN1, ARFGAP3, ATOSB, ABHD4, ZNF439, TLK1, BPNT1, TRIM45, SPSB2, TNFSF8, ZNF85, SORL1, SIX5, NOMO3

Column: media-1.xlsx-Differentially_IFN-responsive-Down_in_D21_up_in_T21
Caption: is shown in Figure 1A, with data for all genes across all conditions in **Figure 1 – source data 1**
Genes (113): SLC27A1, PARP15, OTUD3, PAK6, RRS1, PLBD1, TOX2, CENPB, SETX, CRYBG1, TNIP1, AKAP6, RTL6, TTYH3, CTDSP1, SDSL, JKAMP, RILPL2, PLOD1, PABIR1, GPN2, ILDR1, TAOK2, DDI2, PCYOX1, CABLES1, DAG1, NUDT8, TMEM120A, TPRN, KIAA0930, NOD1, HMGXB3, PRPF6, SLC7A6, FN3KRP, KMT5C, NUDT19, YPEL5, SKA1, GNB3, MAF1, KIAA2013, NPIPB3, SLC52A2, POGK, PRKAG2, SRXN1, ZZZ3, SURF6, CCDC12, PAQR4, SNAPC2, EVI5L, ABHD6, GIT1, TSPAN14, BEND3, ARID4A, HTR6, CHST3, UPF1, SHISA8, CLCN3, ZSCAN25, LIPE, CBFA2T3, TNS1, GNE, RAP2B, HERC6, KLHDC10, FCRL4, SDC1, BRK1, SLC61A1, KBTBD3, DOK3, ZNF324, IRF2BP2, B4GALT4, CHMP1A, POLR1G, UBR5, AGAP3, NR1D1, VPS26C, MLLT1, SMIM10L1, ACTL10, FANCE, RRP1, FOXP4, ZHX2, CDT1, POU2AF1, PINX1, LYPD5, STIMATE, ZNF799, QRSL1, ACTR3B, MEX3D, NR2C2, RHOG, MFHAS1, RFLNB, NUP62, AHDC1, TMEM38A, SCARB1, FAM156B, LENG1

Column: media-1.xlsx-CA-regulated_IFN_genes_-_D21-Induced_by_IFN_general_reduced_induction_IFN_CA
Caption: is shown in Figure 1A, with data for all genes across all conditions in **Figure 1 – source data 1**
Genes (465): BCL6, BAZ1A, RERE, PIM2, OTUD4, SLFN5, INTS12, RUNX3, ARMH1, ELOVL7, RBCK1, LARP4B, GBP2, PIAS2, WDFY1, PCNX1, DTNBP1, CD38, RTP4, UBFD1, ADAR, CASP4, IFIT3, PSMA5, CXCL10, ASPHD2, SLC9A8, OAS3, L3MBTL3, KIAA0040, CPPED1, IRF1, LPIN2, UBE2L6, KPTN, SLIT1, DCBLD1, SPATS2, UBALD2, XBP1, CTSO, GBP6, GALT, IFIH1, GBP1, CD72, DNPEP, FBXO7, NLRC5, NUCB1, C19orf12, TAP2, KCNC4, KLF10, USP42, TFEC, ORMDL3, ADIPOR2, PSMB9, TMEM140, SEC14L1, ERVK3-1, MPHOSPH8, GPR25, LRRC61, XRN1, ZFYVE26, AFF1, JAK3, SEC24A, ENPP2, TRIM56, ISG20, GBP4, IRF9, RNF114, SOD2, WARS1, CXCR4, CXCL9, APOL6, CHST12, TMEM51, STAU1, SACK1D, PPP3CC, SLFN12L, IFI27, DNAJC5B, RHEBL1, ENC1, RMDN3, SIGLEC12, SSBP4, SAMD4A, ZRSR2, NECAP1, TEP1, POLR3D, IRF5, SHROOM3, APOL1, HIBCH, STARD8, PNP, SETDB1, CES2, PARP12, USF1, ACSL5, IFITM2, BATF3, SAMHD1, SFMBT2, SEMA4B, ACIN1, SH3BP2, C4B, SLAMF8, SYNRG, B4GALT5, KDSR, GSTK1, LMO4, SETD2, GIMAP2, KLF13, STAT1, GTPBP1, PCYT1A, TAP1, THEMIS2, SHFL, TAPBPL, DENND2B, TRIM69, CIMAP1B, MIDEAS, CISD2, FHL3, OASL, ISOC1, TEX261, TRIM22, FBXO31, USP48, INAFM1, USP18, ALPK1, WWC3, SIK1, MR1, OGFR, LAP3, MICA, GPR135, FZD5, SLC25A28, PLAAT2, PLSCR1, DESI1, TMEM179B, STAT3, PTPN2, KCP, MOV10, GADD45B, APOBEC3F, DUSP5, TYMP, ZNF655, HAPLN3, HOMEZ, SLC2A3, TGM2, CDKN1A, SP100, RUFY4, SLC25A22, PML, SCO1, DDX23, GBP7, TOP1, CTNNB1, MYH7, LACTB, IRS1, STAT2, CSNK1G1, ZNFX1, IRF7, TMEM106A, CCDC134, CDC26, DOP1A, CCND2, SLAMF1, NUDCD1, KLF5, DYNLT1, SIDT1, EPSTI1, CNNM4, HEG1, INPP1, OAS2, IRF8, RCL1, SLC25A34, P2RX7, PRRT2, ACSS2, IFITM1, MX1, GSDMD, KCTD14, TRIM25, APOL2, SOCS1, PIP4P1, GCLM, MVP, CASP7, LOC110384692, MATN4, ETS2, SAMD9L, TBKBP1, MARCHF3, IFI44L, MLX, GBP5, KARS1, CMTR1, CLIP1, HINFP, TRIM26, IL15RA, RIPK2, PARP14, NUB1, CASZ1, ETV7, NEURL3, ATXN7, ERAP2, NMI, ADPRS, MOB3C, L3HYPDH, ANK2, NCK2, SP110, PUS3, LINS1, C4A, HELB, BTN3A3, MYD88, HGF, BICRA, RGS1, RBMXL1, CARD6, SCYL3, RALB, LAMP3, MITD1, KIF1B, CREM, APOL4, ETHE1, RC3H2, TBX19, CCL25, UBE4B, EYA3, MAFF, CEBPB, CXCL11, SLC71A1, EDNRA, DNAJA1, ISG20L2, RGL1, ENDOD1, ZBTB17, C4B_2, ZFP36, TRAPPC14, SOCS3, TMUB2, DENND5A, DDX60, RUNX1, TLR7, SP140L, LYSMD4, ELF4, ZC3HAV1, STX18, CREBRF, WDR25, GOSR2, PGS1, IFI6, HDAC4, IFIT5, SMG1, ANXA2R, MUC1, NDST2, GNB4, DOCK10, MCL1, GBP3, BPGM, BATF2, ACP2, DTX3L, IFIT2, EAF1, TNFSF13B, ECM1, PSMB10, WDR64, SLC35F6, TXNL4B, RMC1, APOL3, UBA7, RHOBTB3, CDC42SE2, MLLT6, CLIC2, PLAAT4, PGLYRP4, IL10, JAK2, SDE2, SERPING1, TSPAN17, SIK3, AIM2, NPC1, NANOS1, SLC37A1, FRMD6, ATP6V1B2, MSRB1, BTN3A1, CMPK2, PLAT, XKR8, CTRL, OR2T3, SEPTIN4, P2RX4, RABEP2, ARHGEF3, CXorf38, STIM1, PTPN1, LGALS3BP, HLA-F, IL18BP, STN1, CD274, FBXO6, HLA-E, USP6NL, MAX, FHAD1, CXCR5, TBX21, MDGA1, RNF213, CLEC2B, IFI16, NAXD, MPEG1, TBCC, TNF, EIF4A3, KCMF1, MICB, TRAFD1, AHR, IGFLR1, RNF24, NAPA, CTSS, BAK1, ZNF697, MLKL, H6PD, RSAD2, ICAM1, TAPBP, TXLNA, ITK, LDLR, CISH, OAS1, PARP9, RIGI, HELZ2, DNAH8, PTK2B, PRPF3, TMEM63B, LMF2, ASB7, APOBEC3G, RNF31, NEXN, CACNA1A, BCL3, IRF2, EZH2, CLSTN3, UBD, CSF1, ABCB1, RNF115, CGAS, ZNF267, BCL2L14, RNF111, SBNO2, MCOLN2, TRIM21, RFX3, SCO2, JMJD6, DDHD1, BTN3A2, HK1, ATF3, STOML1, MRPL44, SSTR3, C5orf15, ABHD16A, SART3, TRIM5, PSMB8, PARP8, GUCD1, TIMD4, TNFSF10, LAG3, CNDP2, ARHGAP27, IFI35, CCDC9, GIMAP7, TASOR2, CHD8, TAF8, XAF1, DRC4, RDH14, TARS2

Column: media-1.xlsx-CA-regulated_IFN_genes_-_D21-Induced_by_IFN_repressed_IFN_CA
Caption: is shown in Figure 1A, with data for all genes across all conditions in **Figure 1 – source data 1**
Genes (13): TGFB3, HNRNPF, PIP5K1A, RBM22, ZNF710, SNX27, CERS2, LIMK2, KMT2B, DCP1A, MARK2, BAZ2A, BRD2

Column: media-1.xlsx-CA-regulated_IFN_genes_-_D21-Suppressed_by_IFN_reduced_suppression_IFN_CA
Caption: is shown in Figure 1A, with data for all genes across all conditions in **Figure 1 – source data 1**
Genes (133): PLEC, GNG2, RNASEL, DBP, RNASE6, FAM220A, PPP3CA, GABARAPL1, SLC7A7, CYBRD1, RORA, GTPBP8, EPB41L4B, DAAM1, CERK, GRAMD4, KCTD7, MIEF2, CORO2A, PAPSS2, UBE2H, CMTM3, TPBG, TCEAL8, FNDC11, FRAT2, CDC42EP3, DAPK2, LBH, CYRIA, LRRC25, TBC1D12, B4GALT1, TNN, PLEKHH3, PDE4A, ATP2B4, LDLRAP1, TPST2, IL27RA, CCDC112, CXXC5, GOLIM4, SHISA3, SLC16A14, GPLD1, ERMP1, KIFBP, GPR183, CIMAP3, MAGEF1, SPIB, MYCL, ID3, TNFRSF19, PTPN22, UGT2B17, C2orf81, KLHL24, SCNN1G, MGAT5, CEP68, TMT1A, ADORA2A, TBC1D10C, PDCD4, KANK2, CHST10, DEPDC7, SV2B, MNX1, NLRC3, ANKRD34A, SIK2, PRKCH, SOS2, KCNN3, JMY, PHACTR1, PXK, FAM161A, FBXL20, ZNF48, CHST2, GPER1, AKAP19, NAB2, RNF125, TNFRSF11A, RETREG2, BICDL1, CCNG2, PDXK, TGFBR3, DNMBP, TNS3, XCL1, RGCC, CBX8, CCDC110, MAP3K1, ACP6, PLXNC1, SORBS2, MAP10, PANK1, ST6GALNAC4, INKA1, TET1, MOAP1, BLCAP, TSC22D3, TASL, PGPEP1, PRAG1, SESN3, SCIMP, FCRLB, IFNGR1, CYTH4, PHLDA1, IL16, RGS19, FAM117B, SLC41A2, FAM174B, FBXO10, SIT1, LDLRAD4, SMIM14, ZNF737, LPAR5, CCSAP

Column: media-1.xlsx-CA-regulated_IFN_genes_-_D21-Suppressed_by_IFN_generally_activated_IFN_CA
Caption: is shown in Figure 1A, with data for all genes across all conditions in **Figure 1 – source data 1**
Genes (30): IER5, LRIG1, ATXN1, CBX2, KLF7, CXXC4, SNX30, EVI2A, ABCD2, SYPL1, GPR141, KATNAL1, SLC16A10, TLE3, SUN2, CNR1, TMEM154, TRAF5, NT5E, CORO1C, EVI2B, CUEDC1, NCR3LG1, STUM, TP53INP1, SNX22, JARID2, ARRDC3, NR3C1, P2RY1

Column: media-1.xlsx-CA-regulated_IFN_genes_-_T21-Induced_by_IFN_general_reduced_induction_IFN_CA
Caption: is shown in Figure 1A, with data for all genes across all conditions in **Figure 1 – source data 1**
Genes (507): TAP2, FAM135A, GIMAP7, ETS2, TLK2, FHAD1, ABHD18, PPP1R12B, GBP6, ARHGEF3, HMSD, PARP12, CACNA1A, KLF5, ZC3HAV1, RIGI, MCOLN2, ARAP2, ADAMTS6, ZNF267, L3HYPDH, RNF19A, RBMXL1, SLAMF8, FERRY3, SAMD9L, HELZ2, PARP9, RNF114, UVRAG, EPSTI1, ADAR, CCZ1B, WWC3, DND1, ZRSR2, KIAA0040, LPIN2, SDE2, RC3H2, RDH11, CRYBG1, ELOVL7, HGF, DRC4, WDFY1, SERPING1, PTPN1, PPP2R2A, MNDA, GJA4, DTNBP1, WDFY2, BUB1, CXorf38, AFF1, CTRL, TARS2, RMC1, SETD2, DENND4A, USP18, PLSCR1, CPAP, VPS26C, IRF2, ARMH1, APOL4, SYNRG, SS18, DCBLD1, SLFN5, CISD2, FBXO6, KARS1, SBNO2, DHX58, PIAS2, SEC24A, SP110, EXOC2, LAP3, MRPL32, NEURL3, LYSMD4, RGS1, RAB31, IL10, GRK3, PGS1, FHL3, CDC73, CCND2, ACSL5, JKAMP, NTRK2, TYMP, ATXN1L, UBD, IFI27, IFI44L, DNAH8, LRRC3, CEBPB, FIG4, PUS3, STX17, KCMF1, STAMBPL1, POGLUT3, ATXN7, HELB, GNG10, MCL1, SPPL2A, RCL1, MANEA, BTN3A1, JAK2, PDIA3, IRF9, KIF2A, NUCB1, C5orf15, ENC1, IFIT5, RP2, RMI2, BTN3A3, CLCN3, INAFM1, SP100, TLR7, XRN1, DMXL2, TNF, RERE, DDX23, EEF2K, ICE1, RHEBL1, GSAP, RBCK1, EIF2AK2, XKR8, BMAL2, HLA-E, TAF8, SPTLC2, MPHOSPH8, SLC37A1, SLC2A3, UBFD1, TGFB3, IRF1, PI4K2A, ANKRD22, SAMHD1, FMNL2, RSAD2, MATN4, CD38, MX1, IFITM3, EYA3, SETX, STAT1, FAM156A, GBP1, BAZ1A, IRF7, OAS3, BCL2L14, TBX19, TBKBP1, PEX3, AHR, ZNFX1, RHOBTB3, ATP6V1B2, CIMAP1B, ARHGAP27, CNDP2, CSF2RB, IL15RA, GBP4, MBNL2, MAFF, ZNF697, LIMK2, HERC5, GCNT2, PCYT1A, CEP192, CXCL9, HYCC1, SMG1, THEMIS2, DNAJC15, FANCC, MYH7, CMPK2, PDGFRL, PARP14, IFITM1, CXCL11, LAG3, L3MBTL3, MORC3, TMEM140, RDH14, GRM4, CARD16, LMNB1, AGAP9, MYD88, USP15, WDR25, RUFY4, ABHD16A, DOCK10, UBE2F, SECTM1, ERAP2, ANXA2R, TRAFD1, RBBP6, RARS1, FAM156B, TDRD7, KDM6A, FEM1C, CHD8, NFAT5, IFIT2, TRIM56, YEATS2, TRIM25, ZNF710, TFEC, DTX3L, SH3RF3, RGL1, TTBK2, MLKL, GBP5, CD2AP, CCDC125, TMEM51, FRRS1, DDHD1, APOL6, ETV7, IFI44, RAB29, NSUN6, MOB3C, HNRNPF, PGLYRP4, ASPHD2, SFMBT2, CHST12, TSPAN17, ALPK1, STX16, STAU1, USP25, STN1, TRIM38, PML, SLFN12L, DYNLT1, SSBP4, NAPA, RFX3, SIDT1, IL18BP, OAS2, NLRC5, CTSS, FAM91A1, NMI, MIDEAS, NEXN, SH3BP2, ANKRD10, C1RL, PCNX1, SAMD4A, SIGLEC12, KCTD14, CHMP5, PPM1K, CSNK1G1, CLIP1, PHTF2, POLR3D, KMT2A, TRIM21, GPR135, MYCBP2, LMTK2, TMEM63B, LGALS8, CTSO, FCHSD2, DDX60L, ACSM3, POU2F1, B4GALT4, INTS12, SACK1D, OTUD4, TRIM22, DENND2B, TRANK1, FLNB, ACSS2, TMX1, SEH1L, CREM, KIF1B, GBP3, GBP2, XAF1, H6PD, FAM111A, RIPK2, UBR4, SLC25A30, DDX60, IRF8, CPPED1, MRPL44, ENDOD1, ABCC11, STOML1, CCSER2, CYSLTR2, NPC1, WDR64, TAP1, LACTB, FBXO7, CGAS, RAB3GAP1, UBALD2, TOR1AIP1, UBR2, ANK2, ME2, TRMT11, CDC26, MOSPD2, SLC35F6, AIM2, MXD1, SCO1, NPIPB3, LMO4, IL10RA, MLLT6, GTPBP1, FZD5, MSRB1, TMEM170A, LINS1, CARD6, NANOS1, CASP1, TNFSF13B, BPGM, LGALS3BP, SPAG6, RNF115, ILDR1, CBLN3, TCEANC2, HIF1A, INPP1, GIMAP2, SCYL3, IFIH1, IFI16, ZNF175, DOP1A, ZBTB32, HESX1, APOL3, WARS1, PSMB8, TRIM5, NAA25, EXTL2, BBX, APOL1, CREBRF, IFIT3, TEP1, ANKFY1, SNX27, CCDC9, SOCS3, SOS1, GSDMB, MITD1, PARP8, SLC25A28, TMEM106A, TOP1, TMEM126B, CSF1, PTPN2, C17orf67, PGAP1, BATF2, GNB4, CYBB, MPEG1, NUB1, IFI35, C19orf12, CXCL10, USP42, CMTR1, HK1, NUDCD1, HAPLN3, SOD2, TMUB2, KDSR, UTRN, PLAAT2, STIMATE, GSTK1, LARP4B, PSMA2, HIBCH, ZUP1, EZH2, PLAT, CCZ1, TASOR2, ITK, SOCS1, RTP4, RNF24, HDAC4, CISH, RALB, ENPP2, TIA1, HINFP, SPATS2, ZNF655, DDI2, KBTBD11, SHROOM3, TNFSF10, SLC71A1, TBX21, SFT2D2, TBC1D3F, OAS1, GTF2E2, CASP7, TRIM69, NDST2, BCL6, SIK3, CASP4, PHACTR4, BRWD3, PHF11, PPP3CC, GBP7, P2RX7, UBE2L6, WDR11, PSMB9, SKA1, FRY, STAT3, STAP1, APOL2, PLAAT4, CDC42SE2, EAF1, MED13L, OASL, VCPIP1, RNF213, DCP1A, FAS, PARP15, BATF3, RAPH1, PABIR1, MICB, DAPP1, SLC37A3, SEPTIN4, STAT2, PARP11, ISOC1, TIPE2, RAP2A

Column: media-1.xlsx-CA-regulated_IFN_genes_-_T21-Suppressed_by_IFN_reduced_suppression_IFN_CA
Caption: is shown in Figure 1A, with data for all genes across all conditions in **Figure 1 – source data 1**
Genes (280): SNAI3, DOK2, MGAT5, POLR1E, TSC22D3, DNMBP, SLC25A19, IL27RA, SPI1, ST3GAL4, E2F2, CYB5R1, BEND3, SLC7A7, FBXO10, KCNN3, KCTD7, MAP2K3, RNF208, SLC10A3, ARTN, MFHAS1, RDH13, TFAP4, CAMSAP3, MRM2, CTDSP1, TSEN54, THRA, IFNGR1, RAB40C, PEX5, MAP3K3, PRXL2B, MAF1, RNF125, ORAI2, ERMP1, LRFN4, POLR2D, B3GNT7, MIEF2, CABLES1, SGK1, TFEB, RFLNB, INKA1, WIPI2, MYCL, ABHD8, ADORA2A, VPS26B, CTDSP2, RETREG2, CYTH4, WWC1, UBTF, CD79B, TPRG1L, KIAA0930, CNPPD1, CHST7, FANCE, FRAT2, SPIB, AGAP3, PRPF6, TRIM65, ZNF48, CBX2, RPP25, SNX25, SLC25A25, PALD1, IER5, PIP5K1C, MOAP1, ANKRD54, ZNF319, ABHD6, GPER1, TOB2, TIGD5, SAC3D1, PRAG1, PHACTR1, SOX9, PKDCC, ZNF584, CNPY3, FOXJ2, BLCAP, ZNHIT2, AHDC1, HES1, CLIC6, ZMYND19, CDCA5, ITPRIPL1, COMMD5, PIP4K2B, RASGRP2, SNAPC2, RXRA, TP73, MEX3D, TNS3, TSPAN33, TPST2, LRRC25, RPS6KA1, RGCC, DKK4, RAB37, ZNF324, KANK2, RHOF, EPB41L4B, POLR1G, TPRA1, CBX8, NR2F6, ZNF581, IL23A, HNRNPCL3, IRF2BP2, FCRLB, TMEM203, FAM78A, FAM174B, UPF1, CEP68, WDR5, CDC42EP3, PER1, TBC1D10A, TSHZ1, HDAC5, TMEM38A, UNC119B, TGFBRAP1, SPINT1, COLGALT1, ZNF768, TTYH2, PLXNB2, GIT1, SLC39A1, EEIG1, ANKLE1, FYN, ARRDC2, RGS19, DAG1, ZDHHC7, JOSD1, FRMD4A, PFKFB3, FAM117B, LSM14B, TRIM35, ST6GALNAC4, PYGO2, GPRC5C, WDR81, RHOBTB2, DNAAF2, AXIN1, ARHGEF7, LDB1, CXXC5, SMO, BCAR1, TMEM9, SLC7A5, ALKBH2, RING1, URGCP, DHRS13, SCIMP, NAB2, CMTM3, CLN8, CDT1, DBP, PLEKHH3, DAPK2, MYO9B, RASA3, CHST10, SRXN1, BLK, KDM2B, PHF13, GRAMD4, TPRN, RRP1, RAB11FIP4, AKAP1, TESK1, PANK1, PCYOX1, GADD45A, IL16, CARHSP1, TUSC1, KLHL14, TOB1, SNX22, SV2B, ST3GAL2, PLCG1, AMIGO1, SLC9D1, SPTBN1, SERINC2, MADD, SPSB2, TBC1D10C, ZNF607, CLMN, SURF6, DUSP7, PNMA1, PDE4A, COQ8A, SLC66A1, BMP8B, PGPEP1, SOX12, NRARP, FBXL20, KRI1, TAF5, AP3M2, AMPD3, LYL1, SKI, CASKIN2, ABHD4, SLC43A2, PAQR7, UBL4A, HTR6, CNNM3, VSIR, SIK2, ERF, RNF187, ST6GALNAC6, ZHX2, HNRNPCL2, STK10, SQSTM1, GPR183, SLC25A38, SHB, SCARB1, TWNK, SHISA8, LPAR5, FGD3, TRAM2, DOK3, UGT2B17, AGPAT2, RARG, PLEC, TGFBR3, CERK, B4GALT1, CYBRD1, CDC34, KIAA2013, ITGB3, FNTB, CAMKK1, FAM220A, PRMT6, LDLRAP1

Column: media-1.xlsx-CA-regulated_IFN_genes_-_T21-Suppressed_by_IFN_generally_activated_IFN_CA
Caption: is shown in Figure 1A, with data for all genes across all conditions in **Figure 1 – source data 1**
Genes (33): SOWAHD, OCSTAMP, PMEPA1, TMEM231, TLE3, SH2B2, GZF1, KLF2, TPD52L2, ID3, PBXIP1, ZGPAT, PDXK, UBALD1, TRIB3, TOX2, CUEDC1, FAM43A, ATXN1, KIF21B, CALHM2, TSPAN14, TRIM8, TNFRSF1B, SLC1A4, CASTOR1, SUN2, LRIG1, RAP2B, KLHL21, S1PR1, TTC9, HHEX

Column: media-10.xlsx-T21vsD21_Ctrl-GeneID
Caption: exon skipping events in T21 cells (vs. D21) under basal conditions (Fig 5A, B; **Figure 5 – source data 1**)
Genes (497): MTO1, DIS3L2, ZNF273, RPS3, RBPJ, METTL27, RNASET2, GIPC2, NEK3, CANX, RHOT1, INTS11, ARV1, TBL1XR1, FAM194C, STMN4, DTX2, GARNL3, DMD, TCF7L2, ENO1, SP140, FUT8, DHRS4L2, R3HCC1L, ZSCAN31, DGKI, CASP10, FAM78A, IL9R, PHACTR4, IKZF4, CAB39L, TTC23, DPAGT1, SLC22A1, TPK1, PLEKHG7, RTN3, INTS7, MTERF4, ACAP2, ACTR2, XRRA1, IFI27, PGAP2, ELK4, TRAF3IP3, CD226, DPH7, FKBP1A, DTYMK, SCARF2, CCNC, CPS1, LEPROTL1, NDUFB1, IMMP1L, TMEM14B, ITGA10, DICER1, CCND3, ATP7A, RGS12, GPRASP3, GRIPAP1, RAPGEF1, LCOR, NUDT7, ARB2A, SEC23B, TTC21A, PUS1, PLK1, TMC8, TSTD2, LRRFIP2, ZEB1, SGCA, NEDD9, DMAC2, SPDL1, C9orf85, AFMID, SAXO4, NAP1L1, HNRNPDL, CDC42, LINS1, CEP57, FAM90A1, TRPC1, OXR1, SEMA4F, TBC1D5, ATP5MC2, MACROH2A1, GGA1, MRPL55, ZFP62, ARVCF, KRABD5, NOD1, KLRG1, TLR4, NAB1, ERICH1, ZNF615, CD53, SGCE, SORBS1, MAP2K2, DENND1A, UBE2V1, C2orf92, COA1, PACSIN3, GATD1, SPRYD3, LRRFIP1, BIN1, SEPTIN2, LEF1, LZTR1, FKTN, CSNK1G1, PPP2R5C, N4BP2L2, PYROXD2, ZNF621, HMSD, HACE1, LRRC37B, SLAMF1, BUD23, PSME3IP1, GINM1, CDK19, ZNF814, DENND6B, IRAK4, RIDA, SLC25A19, WASF1, EIF4G1, NIPA1, ZNF558, CD44, NBPF10, MROH8, DSE, CD160, ZBTB7B, WASHC2A, NNAT, ZGRF1, ICAM5, DAG1, PPP1R12B, CORO1A, BIRC6, COA8, UNC5CL, TFDP2, DNAJC24, LIPT1, FER, IFI44L, GOLT1B, BTRC, TRPV1, TOM1L2, ACADM, INVS, SLC27A5, CTSC, FBXL5, TMEM91, ZNF254, AHSA1, LGALS9, SERGEF, TNXB, RDM1, LARGE1, RARA, GDPD5, ASXL1, MAP3K7CL, SLC16A6, AHI1, SIRT3, ECSIT, ZNF195, ICAM3, TIMMDC1, DUSP18, CEACAM21, TEX9, NPIPB5, TRPM2, MBP, WBP1, HELZ2, UBE2D2, CNR1, RHBDF1, RHEB, VNN2, DZANK1, TROAP, SFXN2, PVR, ERCC1, MCOLN2, PIGN, NPL, L3MBTL1, PRSS16, RANGAP1, ZNF468, SQOR, ARMC10, MLLT10, EPHB4, AURKA, PPIL3, MEF2C, LRRC8D, SPATA20, IFI27L1, RWDD1, HSD3B7, FGF11, TM2D1, SPATS2, GAK, OPN3, ZNF718, SIRT2, MIOS, POLL, ATP6V0E2, MLH1, SH3BP5L, LRRC37A2, GPR160, MAX, PFDN5, ZNF559, C9orf78, NCALD, THEM4, DRAM2, HYKK, TMX2, ACSS2, IRF3, NPM2, CDKN3, NCSTN, SPAG6, NEK11, UBL7, ZBTB1, NOC4L, UBN2, EFCAB13, WDR25, SYCE1L, ABCA9, SRR, ATXN2L, FAM120B, FAM24B, TATDN3, ZNF880, KRABD4, CKAP5, EML3, SMIM38, CDPF1, ZNF266, TOX2, ZNG1A, AUP1, SLC12A8, SPATA6L, DRC8, ST3GAL3, PTK2B, NASP, ST6GAL1, ANK1, UTP4, UROS, DPY19L2, WDR45, ANKRD36, PRKAR1A, TMOD4, ABCB8, CPT1B, ATP5MK, KCTD21, DENND10, ACTMAP, PTPRO, TPGS2, NRG2, EXO1, MVB12A, EIF2B4, GIGYF2, KRABD2, TASOR2, NDE1, METAP1, HMOX2, ADAMTS13, SARS2, CD81, RCC1, PLGLB1, WDR27, LMF2, NFRKB, NRSN2, HPS4, CTIF, PPHLN1, UBE2I, ANP32E, CEP57L1, ARPC2, TAF1D, SLC25A45, STK33, ERMP1, CCDC61, TMEM175, MEIG1, NEK6, PRR13, CCHCR1, ELMOD3, EIF3M, TMC6, KCNAB3, NENF, TPTE2, CAPRIN2, ZACN, TRABD, AK4, ZNF23, SPATS2L, CEP250, CHMP4A, FAM151B, CELF1, TSNAXIP1, HARS2, ACAD8, CCDC134, IFT80, FANCA, AGBL2, CPNE1, RNASEH2B, TRO, PCNP, LRRC23, PLD3, TPM4, CDKL1, AGAP4, SLC16A11, PACRGL, SMARCA2, POMT1, BCAS3, PELI3, EEF1D, SUSD1, MAP2K3, MVD, NFYC, DBT, DAP3, IFTAP, OGG1, MCU, HPS5, C12orf42, ARPC4-TTLL3, ADPGK, PTP4A2, LPAR5, PUS7L, GTF2H1, RRP12, ACOT11, ATG13, TESMIN, ITSN2, SS18, TBC1D31, DMKN, CD33, ERC1, C6orf52, LGALS8, ZDHHC20, TSGA10, ZNF773, CHRNB1, ZNF600, DOCK8, DGKZ, NAP1L4, ABHD14A, ZNF707, AIDA, SPAG4, TNFAIP2, PXK, CA13, CCDC120, PILRB, PCNX2, PABPC1L, CFAP46, ZNF506, SCAMP5, SKA3, BACH1, CAST, C1QTNF6, SYNGAP1, TATDN1, MKNK2, SLC68A1, ZNF875, EWSR1, HSF1, TAOK3, SLC37A3, SP2, MLF2, TAPT1, TUBD1, LYRM1, ZNF429, LCP1, METTL23, DHCR24, CLEC17A, MCTP2, TMEM218, NIPSNAP3B, PARPBP, KLHL13, IRF5, NBPF14, ZNF75D, IQCK, POLR1D, TTC38, KANK2, RWDD3, CYBC1, SDF2, RAD9B, FAM228B, ZNG1C, TYMP, SLFN13, SPATA7, N4BP2, CNOT2, ANKRD36B, SPATA18, TRIM26, KCTD7, BTBD19, PKIG, SNRPN, CDC42SE2, MBNL1, ZNF585A, ITGB4, ACP5, SH3TC1, MACC1, NEDD1, LOXL3
